Paper: PMC5713435
Source: Rummagene, which extracts columns of genes from supplementary tables. Genes are given as human symbols even where the study used another organism, and not in the table's order.

Column: ijms-18-02469.nxml--Pat_No; ijms-18-02469.nxml--Pat_No_1
Caption: BEV therapy initiation (first-, second-, and/or third-line therapy) are delineated in Table 4 and **Table 5**  Characteristics of patients with sGB (control cohort)C1C2C3C4C5C6C7C8C9C10C11C12C13C14C15C16
Genes (10): C5, C7, C12orf57, C9, C4A, SUPT20H, C2, C3, C6, PLAC8
